Paper: PMC4143695
Source: Rummagene, which extracts columns of genes from supplementary tables. Genes are given as human symbols even where the study used another organism, and not in the table's order.

Column: 1753-6561-8-S1-S73.pdf-2-Gene
Genes (27): WHRN, CD52, LRRC19, OR52D1, PPP1R3A, HS2ST1, TGFBR2, MMEL1, EIF2B5, SREK1, NOM1, CYSTM1, ZNF346, DPH2, LAMP3, TSACC, NSUN5, LMOD3, PTCH1, OGDH, C8A, DNAJB4, THBS3, EHHADH, PROK1, CCIN, MEST

Column: 1753-6561-8-S1-S73.pdf-2-Gene_1
Genes (27): KRTAP10-12, BACE2, STX10, ALDH3A1, SPTY2D1, ENOX1, TMEM266, ZNF585A, ZNF331, CATSPERD, SUPT5H, CHST1, PDE6G, RLN3, THBS1, ADAMTS17, TMEM41B, SLC16A11, MRE11, CSPG4, CYP4F11, BMAL1, HOMER2, SPRY2, TMEM259, GABRG3, TANC2
